Gene lists read by software from the paper's tables and supplementary files (Rummagene). Names were converted to human gene symbols, whatever the organism studied; row order is not kept.

Genes (6): ATG5, ATG7, GAPDH, MMP13, MMP9, MT-CO2
Column: OMCL2021-5519587.nxml--Gene
Caption: dehydrogenase (GAPDH) was used as an endogenous control. The primers used are listed in **Table 1**  Primer sequences used in this studyScxMkxTnmdiNOSCOX2MMP13MMP9ATG5ATG7Beclin-1GAPDH

Paper: PMC8263237
